Paper: PMC3664422
Gene lists read by software from the paper's tables and supplementary files (Rummagene). Names were converted to human gene symbols, whatever the organism studied; row order is not kept.

Column: jnc0119-0275.nxml--Gene
Caption: of the QG probes used for analysis of all five genes is provided in **Table 2**  QuantiGene probes used to perform array validationLRRK2SCN8AMAPTUBCRPLP0
Genes (5): SCN8A LRRK2 RPLP0 UBC MAPT
